Paper: PMC12739129
Gene lists read by software from the paper's tables and supplementary files (Rummagene). Names were converted to human gene symbols, whatever the organism studied; row order is not kept.

Column: 41598_2025_28183_MOESM1_ESM.xlsx-Sup_3-Unnamed_25
Genes (388): ATF7IP, DYSF, SRRM2, ZBTB7A, TUBA3E, RAD23B, NOP56, YAP1, CAD, NIPBL, CD2BP2, PPHLN1, CTR9, CDK2, MISP, LLGL2, TRPM7, ALG3, SLC4A7, MPHOSPH6, MFF, MAP2, WBP4, KNTC1, NIBAN2, PCBP2, CHMP2B, HNRNPA1L3, ANK3, BCKDK, SIN3A, BAZ2A, ATXN2L, HDLBP, LBR, MVD, ZNF703, UBAP2L, RAF1, NASP, GSK3A, EIF2A, ILF3, TBC1D5, SSR1, UTP6, ZMYND8, LIMA1, TOP2B, RAP1GAP, STARD10, TUT7, SLC25A25, BCL9L, GTSE1, SMARCD2, EPRS1, VDAC1, EPS15L1, NCOA3, NSFL1C, PRPF38B, PHF2, LMO7, NUCKS1, WRNIP1, RRM2, BAD, NDRG1, TP53BP1, KRT74, NOP58, PDHA1, AKT1, TBC1D10B, CCNT2, AKAP9, PPP1R12B, CFL1, RBM6, SCFD1, SRSF1, TANC2, KIF20B, CLIP1, SVIL, CRIP2, NMT1, SCLY, CDK11B, RRAS2, CBX1, EIF3B, LIG1, NCAPG, MYBBP1A, RSBN1, CAP1, PDK3, LRRFIP1, BCR, ZNF609, NELFB, SQSTM1, LEO1, CSTF3, TPI1, ACIN1, PDS5B, LAD1, PRKCD, METTL14, LEMD1, JUND, CTNND1, MRPL18, GSK3B, STK11IP, H3-7, FOXA1, OGFR, KLC2, KIF9, GPATCH8, DDX54, RBM25, FLNA, TOM1L1, KRT5, USP39, PHF6, PGRMC1, TRIM3, DNTTIP1, POGZ, CLNS1A, ARHGEF16, TRA2B, C9orf78, RPL18A, DIDO1, CCNH, HP1BP3, U2AF2, NOCT, CARMIL1, H1-2, RGPD1, DYRK1A, BRAT1, PCBP1, YRDC, SZRD1, C11orf58, CDK1, LRP8, PPP1R13L, PML, BAG3, NUMA1, PABPN1, AGFG1, RBM33, VAPB, PPFIA1, HDAC1, ABCF3, API5, NFIB, PNN, SYMPK, PPP1R12A, PNKP, LARP7, PSMA3, HID1, POLR1A, CETN2, CCDC86, IP6K1, TCOF1, SNRNP70, DYNC1LI1, KRT6B, SRRT, NPM1, VGF, HTATSF1, CHAF1B, KHDRBS1, KRT73, RBMXL1, GFPT2, SNTB2, BCLAF1, USP24, TPR, ABCC8, NUFIP2, TXLNA, PKM, TOR1AIP1, ATAD2, CCDC6, HNRNPA3, CASC3, ANLN, HNRNPA1, GATA3, TPX2, TIMELESS, MKI67, MCM2, ZC3H14, LARP1, HNRNPA2B1, GBF1, HSP90AA1, KRT17, HNRNPU, ACTG2, RANBP2, KLF3, USP15, LMNB1, RRBP1, SPECC1L, HSPA8, EIF4ENIF1, H1-4, ZNF491, G3BP1, SRCAP, FNBP1L, RPLP2, MAGI3, RBM15, RPL4, HEATR6, PEBP1, DPYSL2, LYAR, SON, NUP98, ENO2, MAP4, LASP1, H1-10, HNRNPUL1, PDPK1, RBM39, ZSCAN26, RPRD2, PABIR2, MFAP1, NEBL, CHD4, MTDH, CCNY, SLTM, SIRT6, MIDEAS, WDHD1, CCNL1, WDR77, OSBPL11, HNRNPD, NUP93, SYAP1, ICE2, SCD, KRT6A, STRIP1, MAP3K2, MATR3, TRIM33, RBM15B, NUCLEOLIN, SMARCC1, NFIC, PLEC, PRR15, WNK1, CHAMP1, SRSF11, RPRD1B, RPS20, SGF29, CAP2, MAP2K4, STK39, PAK2, ZCCHC8, LMNA, EIF4G1, SEC31A, MGMT, DIS3L2, KRT8, PPAN, PLIN3, NHERF1, PGAM4, DNAJC5, TUBB8B, HNRNPUL2, PSPC1, CIAPIN1, H1-3, KMT2A, PPP6R3, POLD3, UBE2J1, SRSF9, RPS6, MPI, KRT71, ZNF185, SRSF2, FARP1, TCEAL3, DKC1, HNRNPK, UFL1, PRKAR1A, PRP4K, CDC7, MARCKS, SYTL2, ZC3H4, MUC5B, ACSS2, DSP, RBM17, GIGYF2, HNRNPC, DDX21, EBAG9, HMGA1, CDKN1A, NCBP1, SYDE2, MYH9, AHNAK, DDB2, NOLC1, NOC2L, RB1, WDR33, CBX3, GYS1, RALBP1, PLEKHG3, ARPP19, HSPB1, ZC3H11A, ZC3HC1, TP53I11, TNIP1, PTBP1, KRI1, XRN2, MAP7, SFPQ, CCDC9, RAB11FIP1, STMN1, PXN, PTGES3, DNMT1, SMC4, TADA3, ZNHIT6, LARP4B, IRS2, HDGF, THUMPD1, KRT18, ARFGAP2, SLC35H1, CGN, VCL, SMARCC2, TNRC18, TMPO, PRRC2B, ZFYVE19, FASN

Column: 41598_2025_28183_MOESM1_ESM.xlsx-Sup_3-Unnamed_26
Genes (411): USP24, ABCF3, CSTF3, CDK1, ENO2, WDR33, PEBP1, DNMT1, ARHGEF16, UBAP2L, VGF, BAG3, EBAG9, TUBB8B, H3-7, HNRNPA3, USP39, STARD10, SGF29, FARP1, PDS5B, HSPA8, OSBPL11, SFPQ, EIF2A, NIPBL, IRS2, NUP93, CHAMP1, SNRNP70, THUMPD1, DKC1, HTATSF1, LLGL2, DDX21, LRRFIP1, GSK3B, NAP1L4, HEATR6, PRP4K, KIF9, FASN, PHF6, YAP1, CIAPIN1, MFF, ATXN2L, FNBP1L, MAP2K4, EIF4G1, HDAC1, LBR, MAGI3, PDK3, SLC4A7, RAF1, RAP1GAP, CDK2, PPFIA1, SMARCC2, SACK1H, ACIN1, DDX51, YTHDC1, CASC3, LAD1, ZC3H4, SVIL, MUC5B, GATA3, STK11IP, RALBP1, TCOF1, RRM2, TOR1AIP1, TPI1, PRKCD, ACTG2, HNRNPK, CTTN, U2AF2, SON, PTBP1, UTP6, PDPK1, SRSF2, TBC1D10B, FOXA1, TRIM3, MPI, LMNA, AGFG1, ZC3HC1, RBMXL1, CCDC6, ATAD2, BCR, LARP1, GSK3A, NELFB, TBC1D5, PCBP2, WDHD1, TMPO, NOP56, ZNF491, ZNHIT6, USP15, ZC3H11A, PLEKHG3, SEC31A, NIBAN2, NPM1, RPRD1B, ZFYVE19, ZCCHC8, NOP58, KRT6B, SYTL2, DYRK1A, RBMY1C, TP53I11, TRA2B, SLTM, MATR3, POLR1A, HDLBP, CTNND1, ANK3, MAP3K2, SYMPK, NEBL, STK39, CAP1, BRAT1, ARFGAP2, HNRNPA1L3, TP53BP1, NELFE, SRSF1, HSF1, ICE2, PKM, CCNY, ANLN, VCL, MAP7, SLC25A25, CARMIL1, PLEC, WBP4, PRR15, PSMA3, EIF4ENIF1, KHDRBS1, MPHOSPH6, H1-2, H1-4, NFIB, CGN, NUMA1, PLIN3, HID1, EIF3B, API5, VDAC1, PPP6R3, PPAN, PPP1R12B, ZNF609, LYAR, CETN2, MRPL18, PNN, LRRC7, MIDEAS, ABCF1, LMNB1, KIF20B, RSBN1, MGMT, SQSTM1, SZRD1, NCAPG, XRN2, NUCLEOLIN, DYNC1LI1, HNRNPUL1, HSP90AA1, KIAA1143, ACSS2, HNRNPUL2, POGZ, CCNT2, MYH9, GFPT2, SYAP1, TPR, PML, CBX3, AHNAK, EPRS1, RANBP2, NUFIP2, ZSCAN26, NCOA3, PSPC1, MAP4, KRT18, DIS3L2, CAP2, RBM39, CDK11B, TOP2B, ZNF185, SCFD1, SIN3A, TIMELESS, PRKAR1A, MISP, ZNF703, RGPD1, NOC2L, RAD23B, RPS6, TPX2, DIDO1, KLC2, TCEAL3, CCDC9, FNBP4, IP6K1, ALG3, STMN1, DHX16, CTR9, CD2BP2, RBM6, SCRIB, UFL1, LARP4B, RBM15, GTSE1, GYS1, PTGES3, TRPM7, FLII, HMGA1, CDC7, KNTC1, HSPB1, CFL1, GBF1, DSP, GIGYF2, HDGF, LRP8, SSR1, H1-10, SRCAP, SCAMP3, CCNH, RAB11FIP1, SPECC1L, RPRD2, RPLP2, ABCC8, RRAS2, STRIP1, RRBP1, PRPF38B, ATF7IP, NOCT, WRNIP1, BAD, HNRNPD, AKAP9, AKT1, PPP1R10, HNRNPU, METTL14, DPYSL2, TNRC18, KRT8, RBM15B, RPL18A, KRT6A, SMC4, BAZ2A, UBE2J1, KRI1, CCDC86, RBM17, MFAP1, LIG1, MKI67, HNRNPA2B1, G3BP1, PNKP, PDHA1, TNIP1, EEF1D, SLC35H1, NCBP1, LARP7, HP1BP3, SIRT6, ZBTB7A, MARCKS, SRRM2, LIMA1, LSM14A, KRT5, JUND, DDB2, TADA3, ZMYND8, RPL4, TRIM33, RBM25, TUBA3E, WNK1, NUP98, NSFL1C, CDKN1A, NASP, CHMP2B, CBX1, PHF2, BCL9L, NDRG1, H1-3, POLD3, PAK2, YRDC, NUCKS1, BCLAF1, TCEA3, TOM1L1, KRT73, PPHLN1, ARPP19, CCNL1, C9orf78, MVD, NMT1, SRRT, PABIR2, SCD, CHD4, NFIC, MYBBP1A, LMO7, CLNS1A, PXN, PCBP1, MAP2, CLIP1, GPATCH8, PGAM4, WDR77, KRT17, CHAF1B, SYDE2, FLNA, RBM33, TANC2, RB1, CSNK2B, DNTTIP1, PPP1R13L, NOLC1, TXLNA, SMARCD2, PGRMC1, SCLY, KMT2A, KRT71, CRIP2, MTDH, NHERF1, BCKDK, CAD, HNRNPC, SNTB2, TUT7, HNRNPA1, SRSF11, LEMD1, DNAJC5, RPS20, PABPN1, SMARCC1, DYSF, ILF3, ZC3H14, HSPA1L, PRRC2B, SRSF9, DDX54, KRT74, MCM2, RNF31, KLF3, LASP1, PPP1R12A, EPS15L1, RPS6KA1, LEO1, OGFR, VAPB

Column: 41598_2025_28183_MOESM1_ESM.xlsx-Sup_5-Unnamed_1
Genes (86): BARD1, RAD1, NBN, BUB1B, POLE4, WEE1, MXD3, TIMELESS, RFC3, MKI67, ILF3, TFRC, PNN, STMN1, SRSF1, UBE2T, MCM4, CHEK2, DIAPH3, MCM3, DSCC1, H2AX, LIG1, CIT, NAP1L1, ESPL1, MRE11, EZH2, SPC25, TRIP13, POLD3, BRCA1, UNG, TMPO, CKS2, NUP153, MELK, NASP, NUP107, SPAG5, PAN2, LUC7L3, AK2, DCLRE1B, WDR90, BRCA2, POLD1, TCF19, CBX5, RAD51AP1, SYNCRIP, POLA2, CENPE, CTCF, CDKN2A, MMS22L, PSMC3IP, PRKDC, AURKB, RPA1, NUDT21, KIF22, RAD50, TOP2A, IPO7, MSH2, DDX39A, SLBP, CDK1, MYC, TACC3, GINS1, BRMS1L, SMC1A, ING3, HELLS, KIF18B, CDC25A, NUP205, ASF1B, NOLC1, ORC2, POLE, PLK4, PCNA, KIF4A

Column: 41598_2025_28183_MOESM1_ESM.xlsx-Sup_6-Unnamed_1
Genes (199): MCAT, PET100, SHMT2, MUL1, MGME1, MCEE, MDH2, HAGH, MAIP1, NDUFB5, MTFR2, AK2, NDUFS8, TOMM6, MTG1, OMA1, NME4, PTRH2, METAP1D, PMPCB, MTO1, FPGS, MARS2, TIMM8A, AK4, TIMM8B, ATP5MG, SLC25A21, PDK3, FAHD1, ALDH6A1, MTHFD2, VARS2, AKAP10, ATP5ME, HADHB, RPUSD3, PISD, TMEM70, CS, IVD, AIFM1, GSR, ALKBH7, HTRA2, ECSIT, SLC25A18, PARL, MRPL12, BCS1L, TFB1M, GATC, ACOT2, ALDH4A1, GPD2, MTRES1, SELENOO, ETFDH, ATP23, DMAC2L, HADHA, COQ3, LACTB, SOD2, OXSM, PRORP, TRMU, SLC25A12, TIMM10, UQCRC1, ALDH1L2, SPATA18, QRSL1, STOML2, UQCRFS1, MRPL38, OAT, COX16, MTFP1, MCCC1, COQ8A, MSRB2, ATP5PO, DECR1, GCSH, ABCB8, MICU1, REXO2, TIMM10B, COX20, TIMM44, MCCC2, TMEM126B, MRRF, ECI1, COX7B, MRPL33, COX5A, CYC1, PDK2, GLRX2, TIMM29, MTFR1, AGMAT, SLC25A40, SLC25A32, TIMM17A, CPOX, ISCA2, COX7A2L, SLC25A22, PARS2, MTIF2, MPC1, CHDH, MTRF1L, ALDH1B1, ATP5F1B, ACADS, GRPEL1, DGUOK, TMLHE, ACSS3, COX6A1, COX5B, ABAT, CMC1, MTCH2, MTARC2, HSPE1, HIGD2A, IBA57, PRODH, ABHD10, RHOT1, TUFM, HIBCH, SUOX, DNAJC19, CPT2, TEFM, TIMM13, ACAA2, NDUFS6, NDUFS3, SLC25A30, MRPL10, PRDX5, FDXR, CA5B, TIMM9, PDF, FASTKD5, MRPL53, COQ5, MRM2, MRM3, PC, ATP5MF, ACAT1, TIMM22, ACSF3, SUCLG1, TIMM21, CDK5RAP1, MTERF4, ACSF2, NUDT9, OPA1, PPA2, MRPS24, COX7A2, SLC25A25, PET117, LONP1, ACOT9, DUT, ENOSF1, CHCHD10, ENDOG, SLC25A26, MECR, DLST, RTN4IP1, UQCRC2, NDUFAF7, MRPS17, SDHAF1, SIRT5, AASS, POLRMT, COQ7, AK3, SLC25A38, ATP5F1A, SLC25A24, MLYCD, ACAD8, HIGD1A

Column: 41598_2025_28183_MOESM3_ESM.pdf-1-TNFAIP3
Genes (5): CDK4, CDK1, CDKN1A, GAPDH, CDK2
